Source: Rummagene, which extracts columns of genes from supplementary tables. Genes are given as human symbols even where the study used another organism, and not in the table's order.

Genes (7): FABP4, FAS, LIPE, PNPLA2, SCD, SLC2A4, TBP
Column: molecules-24-01668.nxml--Gene
Caption: Scientific using Power SYBR Green Master Mix (Thermo Fisher Scientific) and the primer sets (**Table 1**)  Nucleotide sequences of primers used in quantitative PCRPPARγC/EBPαaP2GLUT4ACCFASSCDATGLHSLMGLTBP

Paper: PMC6540142
